Gene lists read by software from the paper's tables and supplementary files (Rummagene). Names were converted to human gene symbols, whatever the organism studied; row order is not kept.

Genes (441): RAB11FIP2, DNAJC8, CREBZF, SEC31B, GPX4, ATP8B2, STRADB, DPF1, SYNGR1, ANAPC11, DENND1A, SNTB2, HSPA12A, SPHK2, SPSB4, FKBP7, RTF1, CDH18, TPR, PDIA6, GPNMB, NEURL1, MRPL53, GANAB, TOMM34, ACVR2A, MAP1B, HPS4, SLC16A7, PKNOX1, SNAPC5, LRRC4C, TP53BP1, VKORC1, COLGALT2, APOL3, STAG2, DPP7, DVL3, ISL1, COL21A1, PDS5B, PLCB1, KIAA1549, TSHZ1, N4BP2, ZCCHC14, PCOLCE2, JADE1, FANCE, TASOR, ACTR1B, MEGF8, ARPC5, ECD, NRN1L, SELENBP1, FTL, SIX1, WWTR1, ANKRA2, PLEKHA4, ZC3H6, GNAZ, HABP4, COL5A2, BAMBI, ALDH6A1, TRAK2, PDPR, ATP5PF, ACADS, ITPR1, ITM2C, IFI35, SELENOH, KAT8, TLE2, SASH1, PPP2R2B, TMX4, MMUT, FSD1, PPM1B, RAD23A, SETD2, ISOC1, ERG, C1R, HLA-C, HELZ, FOXN3, NOMO1, IL18R1, SPECC1, HCFC1, MC1R, MEIS2, GTPBP6, HAGHL, ZBTB20, PI4KA, ABCD4, MED16, ZNF550, CACNB2, SLC25A11, CLGN, HS2ST1, PCGF2, DEAF1, PDE4A, PHYH, CH25H, H3C7, TCEA2, USP34, PAK3, ARRDC3, EPC2, PARP8, EPM2A, HNRNPC, MKLN1, RHOBTB3, QPRT, MDFIC, TP53, WNT6, ACYP2, SMARCD3, CD58, ROM1, ARHGEF19, SATB2, IFIT5, TRMT10B, FCN3, HLTF, PPP2R3C, MEF2C, NDUFA13, TCEAL1, LRRC17, B3GNT6, NOL3, CD83, IMPA2, LAGE3, ST6GALNAC4, ALAD, NOXA1, ANKRD26, HCFC1R1, PGBD4, SLC1A5, SYNE1, VEZF1, IFT38, BLMH, PLPPR4, MSRB2, MBD3, APOL1, AKAP7, DLX1, PFAS, RBPJ, PRH1, SLC9A2, FLOT1, GLI1, DLD, ALDH5A1, ATRAID, CIRBP, PDCD6, SRP14, NLRC5, TFAP2B, SLIT2, FADS1, CFAP20, SLC9A5, TAF6, MAP4K2, HLA-G, LSM7, PARVB, TMEFF1, RBMS1, CFAP68, ZEB2, HECTD2, ZNF76, PLXND1, RNF14, NAT14, ACTR3B, KBTBD8, PPP2R3B, SFXN5, HMCN1, ADGRB2, PTK7, SLC26A11, P4HTM, CDC5L, USE1, NME3, GRM1, LPIN2, ASXL1, TAF11, B3GALNT1, DOCK11, LMO2, ACOT2, IFFO1, SPOP, NSMCE3, SHOX2, DGAT1, OCIAD1, NGLY1, RNASEH2C, SNCA, KDM2B, EZH2, DLG3, IFIT3, TMEM260, MID1, LRMDA, DCPH1, GCAT, ZNF280C, PAX4, HLA-A, LRFN4, IFI44, TAMALIN, SSBP4, MEF2A, AKAP12, DDX49, FERMT2, EXOC3, ECH1, PRTFDC1, PEX12, PARP3, FGFBP3, CHST2, SYT11, EMC2, TPK1, FZD1, POGZ, DIP2C, MBNL1, DGLUCY, RGL1, CYP1A2, NLK, STK39, TGOLN2, PRPS2, KCNJ2, DZIP3, HLA-B, DET1, MCCC1, TTYH3, PPFIA1, GSTA4, TRIM2, GSDMD, SESN1, PIGK, KLF2, KCNMA1, AIP, RFC1, BRD3, FMC1, TOX2, CHPT1, AP1S2, PELO, REV3L, IL11RA, UNKL, TAF1A, BSCL2, RBBP4, BATF3, MST1, ZBED3, CCNY, RPIA, GP1BB, GPAA1, MSH5, CHST14, CD163L1, SPATS1, TOP2B, USP18, SLC2A13, CDKN1B, TERF2IP, SCCPDH, FAM184A, SLC38A4, IDH2, ACAA2, GPANK1, MAN1C1, FUT8, LRRC14, NRL, SREBF2, TMEM268, BCL2, BCAS3, TLE3, SUOX, STK11, LAMA4, BCOR, ZNF572, SLC2A4RG, CEBPD, ENO3, FAM78A, RAB34, ABCB6, NAIP, SGCB, CSK, ARL2, LIN7B, APCDD1, CEP126, PCDH18, SIN3A, NGEF, GGT7, ABTB1, BAZ1B, NR2C1, AIFM2, ZNF106, SMPDL3A, LAMC1, DOK5, USP13, THAP11, ELF2, CNRIP1, MPP1, MAP1A, C12orf57, TXNL1, AASS, PXK, GYPC, ACADM, SYNPO2, QTMAN, LMO7, GCDH, ASTN2, P3H3, NAP1L5, GSTT2, ZFHX3, GNG11, PRICKLE1, SNUPN, VEGFB, DUSP19, CLEC11A, PRPF18, SSX2IP, PELI2, CBS, PSIP1, CETN3, CXXC5, VPS41, CLCC1, ZNF512, PLA2G4A, DENND5A, COMMD3, MPHOSPH9, ZDHHC17, DCLK1, PEX19, CSGALNACT1, COX15, NSF, RBM15B, WIZ, NUDT4, ERCC2, SHLD2, LDHAL6B, GAMT, KCNJ3, PPFIA2, TAF9B, GULP1, BMERB1, HLF, TMA7, OPLAH, CD70, JAM3, GALK1, ECHS1, GATD3, SCAP, PHTF2, IL17D, CACNA1G, ING3, CCDC85B, HPGD, PEX2, FZD4, ROBO1, TBC1D5, MTR, FAM234A, APOL2, TGFBR3, CDKN1C, NFATC4
Column: bcr3019-S7.DOCX-0-Gene_Symbol
Caption: across the intrinsic molecular subtypes of breast cancers by using a published cohort of 33**7**  Additional file 7Table S4. Genes Up-regulated in OTBCs  Click here for file

Genes (999): PRNP, PAFAH1B2, FZD3, TSPAN6, DMTN, B3GNT8, MYO1B, NAMPT, TUBB6, SCO2, MOB3B, KRT79, ACVR1C, RAB5IF, MFN1, PLEK2, CLC, LRP11, WFDC10B, AMD1, TGFA, CNN2, PHACTR3, FAM177A1, IL1RN, STEAP1, KCNN4, PKM, FBXO28, AMOTL1, SAP30BP, RIPK4, CDK6, CD44, DUSP10, DDR1, ITSN2, YTHDF3, NPC2, EIF3M, SCEL, PAFAH1B1, ZBED2, S100A2, SLC5A2, BCAS4, TENM2, SLC20A2, CLDN4, GJB2, MT2A, IDS, DDX52, ALS2CL, TNFSF10, COL16A1, CRYBG2, TNNI2, MAOA, MT1B, GNG5, AKR1C3, CACUL1, DSCAM, SLC9A7, KYNU, FBLIM1, LCP1, MTM1, BLCAP, FGFBP1, PACSIN3, LYPLA1, DDHD2, NAB1, CPNE3, SYTL1, ZUP1, ANKLE2, KLK11, COTL1, GFUS, PLAT, MFAP3L, ARHGAP25, ARHGEF15, TNIP1, ITM2A, TFG, NAGS, NTF4, CD24, IL17RE, RNF39, PERP, MAP7, CD2AP, IL36G, MPHOSPH6, AIF1L, CTNND1, DCBLD1, MEMO1, TPM3, PARP4, RAMACL, SHC4, WIPF2, GRHL1, DKK3, SURF2, HSPA4L, GRB14, DERL1, PRKCQ, GALE, FXYD5, RPL17, ADAM9, DUOX1, PPBP, BEX4, LYPLA2, SLC4A3, ARL4C, TMEM132A, ALDH1B1, ADGRG6, MSN, OFD1, YWHAZ, S100A14, TGM1, UBE2E2, EIF6, F2R, FERMT1, KIZ, PLP2, TNS4, TM7SF3, CYGB, SLC27A4, PLEKHA1, EFNA1, ARHGAP27, ARPP19, N4BP1, HMGN4, SRPK2, TLR2, RGS20, SDC4, TMTC1, ARHGEF16, EGFR, PPM1J, SAMD9, CAPG, MET, DKK1, TREM2, GSK3B, TENT2, FAR1, CMTM4, ARRDC1, AVEN, DBNDD2, RABGEF1, PRDM1, TUBAL3, YWHAH, LAMA3, ACOT7, MT1E, TIMP3, KRT7, ACTN1, NANOS1, SUSD6, PMM2, TENT5B, ATL1, SORD, PKP1, ANKRD22, ABLIM1, RNF152, ATP13A2, ARHGDIB, KRT17, GPX2, YWHAQ, PKP2, CTNNBIP1, HMGA2, SLC25A39, PITPNA, GNAI3, RALB, RPP38, CYP27B1, MEAK7, LDHA, DNAJB6, RALA, SPRR1A, ENTPD3, RABIF, RNASE7, ENTPD2, RTCB, GPRC5C, TXNDC17, S100A16, DEPP1, TRIP10, IRX4, GUCY1B1, OSBPL10, MRPL52, PTPRE, RAB38, SH2D3A, HOMER3, GALNT3, HSPB1, CAPNS2, KLF5, BTBD7, PTHLH, PITPNB, PCYT1B, COL17A1, GGTLC1, IPPK, SELENOT, KATNBL1, KRT15, SERPINB5, MYO1D, HBEGF, AFDN, ANKRD13A, MMP28, RABGGTA, PITPNC1, MAP2K4, PCDH1, SLC22A23, GRHL2, ERO1A, FAM241B, ECE2, PRDX5, PHB1, IRF6, BET1, PCGF5, DAB2IP, CDA, FAABTP, CLIC3, CAND1, SCARF1, PALMD, ANXA2, UBA52, SLC22A5, TRNAU1AP, UBAP1, SGK1, MT1F, DCBLD2, HCAR3, NDRG1, CMTM7, ATP6V1D, BPGM, SINHCAF, MARVELD3, TINAGL1, GATA3, PPP1R13L, SERINC2, ZCCHC17, JAGN1, SCNN1A, SLMAP, IVL, GJB4, MAP2K1, NT5DC3, CHMP4C, ARHGEF28, PLA2G12A, CDR2L, MCF2, DUSP22, PLXNB1, DNM1L, GPR87, WNT7A, ETHE1, CHMP1B, VANGL1, RBM18, MSMO1, FGD4, GOT2, MICALL1, CCR9, LGALSL, MFNG, TNFRSF25, STX7, FRS2, PHLDA1, PIK3CD, RTCA, S100A7, ADIRF, ROBO3, LILRB4, MBOAT2, SDR16C5, CAPN2, NECTIN4, MAP4K4, ITGB4, LIMA1, VTCN1, ACTR3, ANXA8, TMC6, FEM1B, PRSS8, CFAP298, GDI2, RAB27B, CELSR1, SNX24, LGALS3, S100A11, CLTB, ELK3, RAB35, SPINK6, TAGLN2, B3GNT3, LIMK2, MDFI, ABTB3, EPAS1, RBMS2, TMEM54, ZNF552, RTKN, INSM2, LPXN, CXCL1, LACTB, F3, ARID3B, PTPN1, CCDC22, SLC6A15, CXCL2, PRKCZ, NOP10, ATP8B1, LFNG, MYO1E, STX1A, KRT9, FUT3, S100A6, EFNB1, ZNF185, CYP24A1, LEMD3, LEFTY1, MRPL14, NME2, TC2N, TTPAL, EPPK1, ZPR1, KCTD11, SAT1, LIF, CCDC120, FLI1, ERMP1, DOCK9, KLK8, SEMA7A, DHX32, RAB10, BAG3, CEACAM1, AGFG1, DLL1, CTSV, PCYT1A, ITGB6, P2RY2, PTGES, COG5, KRT34, KLK10, PYGB, ANXA1, RHOV, MARCHF7, SERPINB2, CDH3, CAPN12, SPP1, DAAM1, ARL6IP5, CCNC, STMN4, KLK5, GRHL3, SACK1A, PYGL, ATP11A, PWP1, S100A10, UAP1, RASSF6, DOCK4, PSME3, BAK1, EPCAM, LCMT1, ADK, GM2A, MIA, KRT8, DAPP1, RGP1, FSIP1, PTBP3, DUSP7, KRT18, GADD45A, UGP2, TSPAN13, KLF6, FDCSP, S100A3, SLC25A24, FBXO2, STYXL1, EPS8L1, TFAP2A, SERPINB8, ABHD17B, AJUBA, USP43, MAPK6, FXYD3, TUBA4A, CORO2A, MRGPRX3, NLRP9, OVOL2, CALML3, PSG3, FDPS, ROPN1, WDFY2, PRSS3, DOCK8, BMAL2, PLEC, NCKAP1, FUT1, SH2D2A, AP1M2, PIGA, CDH13, CARD18, BNC1, HRH1, DTX2, LAMB3, ETS1, C1orf116, HAS3, EHD2, NUDT11, DUSP4, LAMC2, STK3, VGLL1, TNFRSF10A, KDSR, ELOVL1, CDK5R1, MAPK14, RNLS, PDLIM1, ADGRF4, IL1B, TSLP, MFAP1, ARHGAP22, ZC4H2, TNFAIP8, EVPL, GTF2E2, C18orf21, RPS27A, PSEN1, PPP1CB, CTSH, MYH9, VCPIP1, ANKRD29, RHBDL2, PTPN3, GSTP1, CAVIN3, VPS35, CDCP1, WDR91, EPN3, TRIM29, SSBP1, ADAMTS8, DSG2, SDR42E1, SH3GLB1, ADAM15, BAIAP2, BHLHE40, PELI1, ITPR3, DSG3, ID4, KIF13A, IRF2BP2, S100A8, ELL3, ERC1, CCND2, PPP1R1C, C6orf141, EPHA2, FBXO46, SSU72, TFRC, KCNK6, ZNF385A, RBM7, MOCOS, LMNA, DHRS1, COG3, MED21, ARHGAP8, CD9, JUP, COMTD1, PDZK1IP1, CMTM6, SLC3A2, RTTN, CXCL3, AQP8, DUSP5, ARAP3, SAA2, SDC1, RAB11FIP1, PSMD2, KIF21A, RAET1E, PMEPA1, SPRR1B, CYP2J2, TNC, GAS6, SPHK1, UBAP2, MISP, TES, MTAP, PLEKHF2, ZNF133, HES1, RAB11A, HMOX2, RPS6KA1, RHCG, CRB3, RPL10, ADAMTS1, CDC42SE2, ITPKC, ATP1B3, IGF2BP2, STYK1, PCBD1, RAB25, UBE2H, NHSL3, NFKBIZ, ZDHHC13, SLC37A2, FZD6, RNF19B, GLIPR1, LRRC8C, PTGS2, LDLR, POC1B, MYLK, MT1X, ADGRG1, PGM2, CYP4B1, NPBWR2, TNFAIP3, KLF10, GSDMC, LY6G6D, SIRPA, MAPK13, MORC4, MOB4, FLRT3, SLC31A2, ADGRF1, AGTRAP, ACP5, SFN, RGS12, EREG, CDC42EP2, SERPINB7, WWP1, SLC35F2, TCEAL9, SEC14L2, FLNB, LITAF, NECTIN1, TJP2, TM4SF1, HOOK1, DYSF, HEBP2, TMED2, ARHGEF5, DSC3, PRSS2, STON2, CITED4, MARVELD2, PKIB, ELOVL4, FIS1, LGI1, UTP3, ALOX15B, VPS4B, SLC2A9, RPL14, SEC14L1, SAA1, MLPH, TACSTD2, SLC2A12, SLC11A2, SERPINB3, SMTN, PHLDB2, IQGAP1, UBE2D2, TXNDC9, GLA, HYAL3, REEP3, ST14, MALT1, EIF3D, ENPP5, TMSB10, DSC2, RIPK3, LNX2, RHOD, AVPI1, TMED5, CDH16, SLC35F3, MYO18A, CSF2, F11R, SEC24B, TCN1, EZR, TMEM63B, MMP10, PPTC7, PLEKHM1, ITGA2, PLAU, MTSS1, GCLC, TNFAIP1, CLCA2, NCK1, S100A9, EPHA1, UCHL3, ARHGEF4, PPP2R5A, SLC38A2, SH3RF2, PAWR, TCP11, OR8G1, FRMD4B, HTR7, CIB1, CDH1, SMARCAL1, CAST, SLC39A6, GPN1, INHBA, RASSF7, TPTE2, ARTN, LETM2, UPP1, TST, ITGA6, RIN2, TRIM11, SQOR, HUS1, MYO5B, MCAM, KLF7, CAV3, CLP1, MICAL2, VAV3, OVOL1, MPZL2, VAMP8, TNFRSF21, CAB39, REL, NXN, PTPRF, NDUFA10, AKIP1, NDFIP2, ADRB2, NCF2, RNF141, LRRC8A, TMPRSS4, ENTPD6, MKNK2, PKP3, PRSS16, RNF13, SOWAHC, MTRF1, PSD4, CLDN12, MMP9, KCNG1, PLXNA2, TFCP2L1, TPGS2, SRC, SPINT2, UBQLN2, ZNF277, ADTRP, RAB5A, NOD2, ALDH3A2, LSR, EEF1D, NOTCH1, PTAFR, SPINT1, CXCL14, PDCD4, TNFRSF12A, GNB4, FBXO32, IGSF9, P3H2, GALNT14, DUSP1, HR, MT3, SLPI, KCNK1, UBE2G1, DHRS7, KCNJ14, SEC16A, AKR1C1, LRRFIP1, EHD1, DUSP23, AP1S3, IL1R2, TBX3, PAX8, C19orf33, UPK1B, HCCS, KRT86, DLK2, UBR1, ADAM8, CDS1, RPS6KA4, MCOLN3, CTBP2, CTSC, MIA2, KRT5, GCNT3, MT1G, RASSF9, STARD10, MT1H, MAP2, PLEKHG3, KIFBP, CAP1, SERPINB4, PRRG2, AURKAIP1, EFNB2, LEMD1, CCDC8, SDCBP2, DGKA, CA2, ZNF165, FCHO1, FYB1, RNASET2, SWAP70, UBE2F, LTBP2, RAI1, TNK2, AREG, ZBTB5, EXTL3, LRRFIP2, IL15, EXT1, TRAK1, NHS, ARPC1A, JUNB, NAV1, LIG4, STK17A, MAPKAPK3, NFKBIE, CCL20, TPT1, ARHGAP5, IL1A, CD59, ANXA8L1, DUSP11, KRT14, KRT16, CLDN7, PAM, ZNF544, GNA15, HSD17B12, GLRX3, EDN1, CYB5R4, WDR77, PIM1, HSD11B2, B3GNT5, LAD1, SLC60A2, WWC1, SIAH2, TREML2, CDC42, CEACAM19, SHROOM3, PDCD5, TSC22D1, CLDN1, KRT6B, TIGAR, BLVRA, HSPA6, RNF125, MARK3, AJAP1, KRT6A, INO80C, OTUB2, SLC20A1, KRT6C, ST6GALNAC2, DHCR24, ENTREP1, VPS13A, PTS, RAB17, CSF1R, UBE2D3, TAS2R5, PROSER2, CXCL8, DSP, LRAT, GRB7, IER3, BTBD10, TLR1, DRC11, CMAS, TSPAN5, F2RL1, DLG1, MAL2, ABCA12, THSD1, CARD10, KIF3A, SH3TC1, DYNC1LI1, NANS, KCTD1, DNAI3, TPM1, AXL, COL4A6, RSPH3, LURAP1L, BACE2, RRP36, ELMO3, LRRC8D, HACD2, ROMO1, JAG1, BRMS1, ZNF219, IL33, TP53AIP1, RARS1, IFNGR1, MPZL1, CSTA, LGALS7, CASP6, MCL1, LYPD3, C3, PROM2, ITGA3, MFAP5, SLAMF7, GIPC1, MST1R, LAMTOR3, STK26, IL6R, GPRASP3, DMKN, DYNLL2, AHNAK, CBLC, GJB5, MOB3A, ORMDL2, NOL7, DPH3
Column: bcr3019-S8.DOCX-0-Gene_Symbol
Caption: claudin-low subtype, respectively (Figure 6; Tables S4 and S5 in Additional files 7 and **8**)  Additional file 8Table S5. Genes Down-regulated in OTBCs  Click here for file

Paper: PMC3262206
